Paper: PMC5430950 (part 3 of 3)
Gene lists read by software from the paper's tables and supplementary files (Rummagene). Names were converted to human gene symbols, whatever the organism studied; row order is not kept.

Column: 41598_2017_1468_MOESM5_ESM.xls-CD8-Supplementary_Table_S4_All_Module_Hub_Genes_CD8_T_cell
Caption: Supplementary Table 4
Genes (45): GPR173 ST3GAL5 SAMD3 STYK1 IGSF9B GZMB SPINK2 ZNF683 KLRC4 CAPN5 DRAXIN KLRC3 PPP2R2B LAYN EOMES PRF1 CD8B ATP8A1 ARMC2 CRTAM KLRC4-KLRK1 PELO XCL2 XCL1 SNTB1 KIR3DL2 NKG7 PVRIG NT5E ENC1 FXYD2 GNLY ZFPM1 GZMH KLRD1 KIR3DS1 ZNF101 CD8A RNF168 ITGA4 KLRK1 FNBP1L ADRB1 CHPT1 CHST12
